Paper: PMC8876179
Gene lists read by software from the paper's tables and supplementary files (Rummagene). Names were converted to human gene symbols, whatever the organism studied; row order is not kept.

Column: 12920_2022_1181_MOESM2_ESM.xlsx-gene-A2M-AS1
Caption: The singular-value vectors of interest were as follows:\documentclass[1**2**]  Additional file 2: Data S1. List of selected features and enrichment analysis for methylation
Genes (1162): AAAS AADACL2 ABCC5 ABCC9 ABCF1 ABLIM1 ABTB2 ACAP2 ACAP3 ACAT2 ACE ACIN1 ACOT1 ACOT11 ACOT7 ACSF2 ACSL1 ACSL3 ACTR3C ADAM17 ADAM28 ADAMTS2 ADAP1 ADARB2 ADCY4 ADCY9 ADGRA1 ADGRA2 ADGRA3 ADGRL1 ADHFE1 ADORA3 ADPRH AFF1 AGBL5 AGPAT2 AGPS AHR AHRR AIRIM AK6 AKAP3 AKAP6 ALDH1A1 ALDH1A2 ALG11 ALK ALPL ALX4 AMDHD1 ANK2 ANKDD1B ANKRD11 ANKRD13A ANKRD26 ANKRD27 ANKRD55 ANKS1A ANKS1B ANLN ANTXR1 ANTXR2 ANXA6 APCDD1 APCDD1L APOA5 APOBEC3A_B APOBEC4 APOL3 AQP12B ARFGAP3 ARHGAP24 ARHGAP26 ARHGAP39 ARHGEF10 ARHGEF11 ARHGEF18 ARHGEF3 ARIH2 ARNT2 ASAP2 ASCC3 ASIC2 ASIC4 ASPH ASTN1 ATE1 ATF7IP ATG3 ATG7 ATP10B ATP10D ATP2B2 ATP4B ATP8A2 ATXN7 AUTS2 B2M B4GALNT2 BACH2 BAIAP2L1 BAIAP3 BANK1 BANP BCAT1 BCL2L12 BEND7 BLK BRAF BRF1 BRF2 BRINP3 BRSK2 BTBD7 BTBD8 BTNL9 BUB3 C10orf67 C19orf44 C1QTNF7 C2 C20orf96 C5orf63 C8B C8orf33 C8orf82 CABP1 CACNA1A CACNA1B CACNA1C CACNA2D2 CACNA2D4 CADM1 CADPS CALM1 CALR3 CAMTA1 CANX CAPN5 CARMIL1 CASP10 CASP8 CASP8AP2 CASP9 CASR CAST CBR4 CBX5 CCDC146 CCDC158 CCDC169-SOHLH2 CCDC175 CCDC3 CCDC50 CCDC6 CCDC91 CCDC93 CCKBR CCPG1 CCSAP CD164 CD180 CD1B CD6 CDC37L1 CDCA8 CDH4 CDK13 CDK14 CDK15 CEACAM19 CEACAM20 CELF1 CELF4 CEP350 CEP70 CERS3 CFAP46 CHD5 CHKA CHL1 CHLSN CHMP1B CHORDC1 CHST10 CHST15 CIZ1 CLCN7 CLEC2D CLEC4C CLGN CLIP1 CLIP2 CLSTN3 CLYBL CMSS1 CMTR1 CNGA3 CNIH1 CNOT1 CNTNAP2 COCH COL18A1 COL21A1 COLEC10 COMTD1 COP1 COPS3 CORO2A CORO7-PAM16 COX16 COX4I2 CPA5 CPE CPLX1 CRB2 CREBRF CRHR1 CRISP1 CROCC CRTAC1 CRTAM CSGALNACT1 CTBP2 CTC1 CTNNA1 CTSS CTTN CWC22 CWF19L2 CXCL12 CXCR6 CYP19A1 CYP2R1 CYP39A1 CYREN CYTH3 DCC DCDC2 DCN DDO DDRGK1 DDX10 DDX24 DDX52 DEFB121 DENND4C DENND5A DENND5B DENND6B DHRS4L2 DLGAP1 DLGAP2 DLGAP3 DLL1 DMPK DMXL2 DNAH10 DNAH17 DNAI4 DNAJB5 DNAJB6 DNAJC15 DNAJC5B DNHD1 DOCK1 DOCK10 DOCK4 DOCK8 DOK6 DRC4 DRGX DROSHA DTX2 DUSP16 DVL2 DYM DYNC2I1 EBF3 EDIL3 EEFSEC EFR3A EGLN1 EHD2 EIF3E EIF4A1 ELL2 ELMO2 EML6 EMP2 EN2 ENPP7 ENTREP2 EPB41L4A EPHA10 EPHA5 EPM2A EPS15 ERC1 ERG ERICH1 ESPNL EXOC2 EXPH5 EYA2 EYA3 F10 F13A1 FAM151A FAM177A1 FAM194C FAM20B FAM222A FAM24B FAM43A FAM47E FAM47E-STBD1 FARP1 FBH1 FBXL13 FBXL2 FBXL7 FBXO22 FBXO28 FBXO31 FBXO4 FBXW11 FDFT1 FER1L6 FGF12 FGF14 FGFR2 FGFRL1 FHAD1 FILIP1L FKBP1A FMN1 FMO2 FN3K FNDC3B FOXD2 FOXK1 FOXK2 FOXN3 FRMD4A FRMPD2 FSCB FSTL5 FUBP1 FUCA1 FXN FXYD1 FYCO1 FYTTD1 FZD7 GAA GABRG3 GALNS GALNT2 GALNT9 GAREM1 GARIN1B GARRE1 GATA4 GCNT2 GDPD5 GFM1 GFRAL GLCCI1 GMDS GNAL GNAS GNG7 GOLGA7 GOLGA8A GOT2 GPER1 GPM6A GPNMB GPR85 GPX5 GREB1 GRID1 GRIP2 GRM8 GSDMD GSN GSTT1 GSTT4 GTF3C3 GUCY1A2 GYS2 GZMK H6PD HCN2 HCRTR1 HCRTR2 HDAC4 HDAC9 HEATR1 HEATR4 HEATR5B HECW2 HEMK2 HEPACAM2 HEPHL1 HERPUD1 HHIP HIP1 HIVEP2 HLA-C HLA-DMB HLA-DOB HLA-DPA1 HLA-DRB1 HLA-DRB5 HLCS HMGCL HMSD HOOK2 HOPX HOXA5 HOXD10 HPCAL1 HPSE2 HPX HRH1 HS1BP3 HS3ST3A1 HS6ST1 HYCC1 ICA1L ICE2 IDI1 IFI27L1 IFI44L IFNA2 IFT140 IGF1R IGF2BP1 IGF2BP2 IGF2R IGFBP7 IGLON5 IGSF11 IGSF21 IKZF1 IL17F IL18RAP IL31RA IL5RA INAVA ING4 INPP4A INPP5A INPP5B INTS1 IPO11 IQCH IQCJ-SCHIP1 IQGAP1 IQSEC3 IRAG2 IRAK2 IRF8 IRS1 ITGA8 ITGA9 ITGB1 ITGB2 ITPR1 JPH3 KALRN KAZN KCNC1 KCNIP4 KCNN2 KCNN3 KCNQ1 KCNQ2 KCNQ5 KCNT2 KCP KCTD1 KHDRBS3 KIAA1217 KIAA1549 KIAA1958 KIF17 KIF25 KIF5B KIFAP3 KLHL31 KLRC4-KLRK1 KLRK1 KSR2 L3MBTL1 L3MBTL4 LAMB2 LAMTOR5 LANCL2 LAYN LBX2 LCMT2 LDHAL6A LDHC LDLRAD4 LETMD1 LFNG LGALS8 LHX6 LIN7A LINC02210-CRHR1 LINGO1 LMNB1 LMNTD1 LMNTD2 LOC728743 LONRF2 LOXL2 LPP LRATD2 LRCH1 LRFN2 LRIG3 LRIT2 LRMDA LRP1 LRP1B LRRC17 LRRC27 LRRC3B LRRC4C LRRC61 LRRC8B LRRC8D LRRTM2 LRTM2 LTBP1 LVRN LYST MAB21L4 MACF1 MAGI1 MAGI3 MAML1 MANSC1 MAP2K3 MAP3K1 MAP7 MAPDA MAPK4 MAPRE1 MARK3 MAST1 MATCAP2 MBOAT2 MBTD1 MCHR2 MCM2 MCMBP MCU ME3 MECOM MED12L MED16 MED4 MEF2A MEF2C MEIS2 MERTK MFHAS1 MGARP MGAT4C MGMT MGRN1 MICALL2 MICB MIER3 MIPOL1 MKKS MMD2 MMEL1 MMS22L MOB3C MOCS1 MPP4 MPV17L MRFAP1 MRI1 MROH5 MROH9 MSANTD1 MSH3 MSR1 MTHFD1 MTHFS MTMR3 MTSS1 MTUS1 MUC12 MUC17 MYCBP2 MYH10 MYLK2 MYO1E MYO7B MYOM1 MYT1L NALF1 NAP1L4 NASP NBPF10 NBPF20 NBPF9 NCALD NCAM1 NCAPG2 NCMAP NCOA2 NDUFAF7 NDUFV2 NEBL NECTIN3 NFATC1 NFATC4 NFIB NFKB1 NGF NINJ2 NIPAL2 NKAIN3 NLGN1 NMNAT2 NMNAT3 NOL10 NOX3 NPAS3 NPR3 NPS NR2F1 NRCAM NREP NRG3 NRP2 NSMCE2 NSUN4 NTM NUDT17 NUDT3 NUP35 NWD2 NXN OAS3 OBSCN ODF4 OIT3 OLFM1 OLFM3 OOSP2 OPCML OR10Q1 OR12D3 OR13A1 OR1D2 OR1I1 OR2B11 OR2L13 OR2M2 OR3A3 OR4A16 OR4K13 OR52I2 OR5AK2 OR5B12 OR6M1 OR6N2 ORM1 OSBPL11 OSBPL1A OSBPL3 OSBPL6 OXTR P2RX1 P2RY12 PACSIN1 PADI4 PAK4 PAK5 PALLD PAM16 PAMR1 PANX1 PAPLN PARP12 PATJ PATZ1 PAWR PAX8 PAXBP1 PBX1 PCCA PCDH15 PCDH8 PCDHA1 PCDHA10 PCDHA11 PCDHA2 PCDHA3 PCDHA4 PCDHA5 PCDHA6 PCDHA7 PCDHA8 PCDHA9 PCDHB11 PCDHB13 PCDHB16 PCDHB6 PCDHB7 PCDHGA1 PCDHGA2 PCDHGA3 PCDHGA4 PCDHGA5 PCDHGA6 PCDHGA7 PCDHGA8 PCDHGB1 PCDHGB2 PCDHGB3 PCDHGB4 PCDHGB5 PCGF3 PCID2 PDCD4 PDE10A PDE11A PDE4A PDE4DIP PDE6B PDE9A PDIA6 PDK1 PDPK1 PDXK PDZD7 PEAK3 PECAM1 PFKFB3 PFKP PFN3 PGGHG PGR PIEZO2 PIK3C2G PIK3IP1 PITX1 PIWIL1 PIWIL4 PKD1L2 PKHD1 PKP1 PLB1 PLCD3 PLD6 PLEKHA2 PLEKHA6 PLOD2 PLPP1 PLPP3 PLPPR1 PLXNB1 PM20D1 PMP2 PNLDC1 PNPLA7 POC1B POLE POLR2J POLR3C PON1 POT1 POTEA POTEF POU2F1 POU6F2 PPFIBP1 PPIL6 PPM1H PPP1R17 PPP2R5E PPP3R1 PPP5C PRDM15 PRDM2 PRIMPOL PRKAG2 PRKCA PRKD3 PRMT3 PRMT8 PROSER2 PRR15 PRSS22 PRSS3 PSKH2 PSMA1 PSMB3 PSMB9 PSMD13 PTDSS2 PTPN14 PTPN4 PTPN9 PTPRD PTPRN2 PWP1 QKI QTGAL R3HDM1 R3HDM4 RAB1B RACGAP1 RAD17 RAD51B RADIL RAI1 RAMP1 RAP1A RAPGEF1 RARA RASA3 RASGRF1 RASSF5 RBFOX1 RBM14 RBM14-RBM4 RBMS1 RDH10 RFC3 RFX3 RGL1 RGS14 RGS22 RGS9BP RHPN1 RIF1 RIMOC1 RIMS1 RIPOR2 RMDN2 RNF144B RNF145 RNF19A RNF216 RNF39 RNF7 ROBO1 RORA RPAP3 RPF2 RPH3AL RPN1 RPRD2 RPS10-NUDT3 RPS6KA2 RPS6KA5 RPTOR RPUSD2 RRAGC RRH RTCB RUNX1 RUNX1T1 RXRB RYR1 SACK1F SAMD3 SARDH SCAF1 SCHIP1 SCN2A SCN8A SDC2 SDK1 SEC14L1 SEC31B SELL SEMA3C SEMA5A SENP3 SENP7 SERINC5 SERPINB6 SFI1 SFMBT1 SFTA2 SGCD SGPL1 SH2B2 SH2D1B SH3BP2 SHANK2 SHISA3 SHLD1 SHMT2 SHROOM3 SIAH3 SIDT1 SIGLECL1 SIPA1L1 SKA2 SKAP1 SKI SKIL SKP2 SLC10A1 SLC12A4 SLC12A9 SLC16A9 SLC17A4 SLC17A9 SLC20A2 SLC22A10 SLC22A2 SLC23A2 SLC24A3 SLC25A27 SLC26A4 SLC28A1 SLC30A5 SLC35F1 SLC38A8 SLC39A7 SLC39A8 SLC47A1 SLC4A11 SLC5A7 SLC66A2 SLC6A12 SLC6A18 SLC6A9 SLC9A3 SLC9A9 SLC9D1 SLN SMAD2 SMARCA2 SMIM19 SMIM7 SMN1 SMN2 SMYD3 SNX10 SNX13 SNX24 SNX7 SOCS2 SOHLH2 SORBS1 SORBS2 SORCS1 SORCS2 SOS2 SOSTDC1 SOX30 SOX5 SOX6 SPAG6 SPAG9 SPATC1L SPDYC SPHKAP SPIB SPICE1 SPIRE1 SPOCK3 SPON1 SPRED3 SPRR1A SRI SRRM3 SRRM4 SSH2 ST20-MTHFS ST8SIA4 STAP1 STARD13 STEAP1B STK3 STK4 STPG2 STRIP2 SUCO SUGCT SUN1 SV2B SWT1 SYBU SYCE3 SYNE1 SYNJ2BP-COX16 SYT1 SYT14 TAAR5 TACR2 TAF1B TAF9 TAGLN2 TAOK3 TAP1 TARP TATDN2 TBC1D14 TBCD TBL2 TCHHL1 TCL1A TENM2 TENM3 TENM4 TESC TET3 TFAP2A TFAP2B TFEB THBS1 TIAM2 TIPE1 TLR6 TM4SF1 TM9SF2 TMBIM4 TMEM131L TMEM135 TMEM140 TMEM156 TMEM161B TMEM163 TMEM170B TMEM18 TMEM184B TMEM218 TMEM221 TMEM232 TMEM247 TMEM38A TMEM45B TMIGD3 TMPRSS4 TNFAIP8 TNFRSF1B TNIP3 TNKS TNNI3 TNNT1 TNRC18 TNXB TOB1 TP63 TRAK2 TRAPPC11 TRIM15 TRIM26 TRIM31 TRIM62 TRPV1 TSPAN11 TSPAN19 TTBK1 TTC23 TTC28 TTC38 TTLL10 TUBGCP3 TUSC1 TUSC3 TWF2 TXK TXNDC15 TYW1B UACA UBE2J2 UBE4B UBR1 UBXN2B UGT2B11 UGT2B17 UMAD1 UNC5C UNC5D UNC93A USP16 USP24 USP40 USP44 UTP14C UTRN VAV2 VIPR2 VIT VPS13C VPS33B VPS45 VPS4A VWA1 WASHC5 WDFY2 WDR82 WDR89 WHAMM WLS WNK1 WNT2B WNT3 WNT5A WWOX WWTR1 XKR4 XPO1 ZAR1L ZBTB38 ZBTB4 ZBTB49 ZBTB7C ZC2HC1B ZC3H12C ZDHHC14 ZDHHC21 ZDHHC4 ZFAND2A ZFHX3 ZFPM2 ZFR ZFYVE28 ZGRF1 ZHX2 ZIM3 ZMYM6 ZNF106 ZNF12 ZNF124 ZNF141 ZNF251 ZNF260 ZNF280B ZNF365 ZNF483 ZNF491 ZNF492 ZNF516 ZNF519 ZNF618 ZNF664 ZNF714 ZNF774 ZNF83 ZNHIT3 ZSCAN25 ZYG11A ZYX

Column: 12920_2022_1181_MOESM3_ESM.xlsx-gene-ENSG00000019582
Caption: \setlength{\oddsidemargin}{-69pt} \begin{document}$$u_{\ell _1j_1}$$\end{document}uℓ1j1 and \documentclass[12pt]{minimal} \usepackage{amsmath} \usepackage{wasysym} \usepackage{amsfonts} \usepackage{amssymb} \usepackage{amsbsy} \usepackage{mathrsfs} \usepackage{upgreek} \setlength{\oddsidemargin}{-69pt} \begin{document}$$u_{\ell _**3**  Additional file 3: Data S2. List of selected features and enrichment analysis for gene expression
Genes (5): ACTB HBA1 HBA2 HBB S100A9

Column: 12920_2022_1181_MOESM3_ESM.xlsx-gene_symbol-From
Genes (6): ACTB CD74 HBA1 HBA2 HBB S100A9

Column: 12920_2022_1181_MOESM3_ESM.xlsx-gene_symbol-To
Genes (6): ACTB CD74 HBA2 HBB MT-CO1 S100A9

Column: 12920_2022_1181_MOESM5_ESM.xlsx-protein-To
Caption: \usepackage{amsbsy} \usepackage{mathrsfs} \usepackage{upgreek} \setlength{\oddsidemargin}{-69pt} \begin{document}$$j_2'$$\end{document}j2′.\documentclass[12pt]{minimal} \usepackage{amsmath} \usepackage{wasysym} \usepackage{amsfonts} \usepackage{amssymb} \usepackage{amsbsy} \usepackage{mathrsfs} \usepackage{upgreek} \setlength{\oddsidemargin}{-69pt} \begin{document}$$u_{\ell _**5**  Additional file 5: Data S4. List of selected features and enrichment analysis for proteome of Plasma
Genes (20): A1BG A2M ALB APOA1 APOB C3 CFH CLEC14A CP CSF3R FGA FGG GC GSN HP HPX HRG IGLL5 ORM1 TF
